Paper: PMC9731691
Gene lists read by software from the paper's tables and supplementary files (Rummagene). Names were converted to human gene symbols, whatever the organism studied; row order is not kept.

Column: ADVS-9-2202528-s001.pdf-10-Protein_Names
Caption: WST‐1 assay (10 µm, 72 h) for cell viability analysis (Figure 1E,F and Table **S1**)  Supporting Information  Click here for additional data file
Genes (23): MELK, BRI3, ERCC3, RTN4, RHOD, ARPC5, MYO9A, NLE1, AGAP3, PSMG2, NONO, STYX, ENPP4, LDHA, APLF, ASH2L, ESYT2, SELENOO, CMBL, SNX8, RALY, DTWD2, DDX46
